Paper: PMC12701602
Source: Rummagene, which extracts columns of genes from supplementary tables. Genes are given as human symbols even where the study used another organism, and not in the table's order.

Column: 12967_2025_Article_7470.nxml-Table_2-Target
Genes (12): KDR, FAP, GPC2, MSLN, CSPG4, ERBB2, HLA-G, CD33, IL3RA, KIT, CD19, TNFRSF17

Column: 12967_2025_Article_7470.nxml-Table_3-Target
Genes (6): IL3RA, TACSTD2, MSLN, TNFRSF17, CD19, GPC3
